Paper: PMC3524798
Source: Rummagene, which extracts columns of genes from supplementary tables. Genes are given as human symbols even where the study used another organism, and not in the table's order.

Column: fendo-03-00157.nxml--Human
Caption: the dataset it was complemented with appropriate database searches using the human homologs (Table **3**)  The human C. elegans and D. melanogaster rhodopsin GPCRs used for comparative sequence analysis and their accession numbersTypeBB1RBB2RBB3RCCK1RCCK2RGALR1GALR2GALR3GHSRGPR39MC1RMC2RMCHR1NK1RNK2RNK3RNMUR-1NMUR-2NPFF1RNPFF2RNPY1RNPY2RNPY4RNPY5ROX1ROX2RSSTR1SSTR2SSTR3SSTR4SSTR5
Genes (26): NPY2R GALR1 SSTR2 HCRTR1 NPY5R SSTR4 GHSR BRS3 SSTR5 GALR2 TACR1 NMBR TACR2 GRPR GPR39 MC1R MCHR1 NPY1R SSTR3 NPY4R MC2R CCKBR GALR3 TACR3 SSTR1 CCKAR
